Source: Rummagene, which extracts columns of genes from supplementary tables. Genes are given as human symbols even where the study used another organism, and not in the table's order.

Genes (7): RNF32 ELOVL3 APOBEC3C TNIP3 NPL CD1B POFUT4
Column: 432_2023_Article_5573.nxml-Table_1-Gene

Genes (15): CCL22 GJA3 DENND6B ELOVL3 APOBEC3F APOBEC3C TRAP1 TEX11 ULBP1 CSTL1 NPL RNF32 CD1B POFUT4 TNIP3
Column: 432_2023_5573_MOESM4_ESM.docx-0-GENE_ID

Paper: PMC10811099
